Paper: PMC11007544
Source: Rummagene, which extracts columns of genes from supplementary tables. Genes are given as human symbols even where the study used another organism, and not in the table's order.

Column: CNS-30-e14698-s001.txt--From
Genes (421): ACTB, ACTL6A, ACTL6B, ACTR3B, ACTR5, ACTR6, ALKBH1, ALKBH2, ALKBH3, ANKRD17, APEX1, APEX2, APLF, APTX, ARID1A, ARID2, ASF1A, ASTE1, ATAD2, ATM, ATP23, ATR, ATRIP, ATRX, ATXN3, BAHD1, BAZ2A, BCCIP, BCOR, BLM, BLTP3B, BPTF, BRAF, BRCA1, BRCA2, BRD4, BRIP1, BRMS1, BTG2, CCND1, CCND2, CCNH, CCNO, CDK4, CDK7, CDKN2A, CDKN2B, CEBPG, CETN2, CHAF1A, CHAF1B, CHD1, CHD1L, CHD2, CHD3, CHD4, CHD5, CHD6, CHD7, CHD8, CHD9, CHEK1, CHEK2, CIB1, CIC, CLK2, CLSPN, CRY1, CRY2, CSNK1D, CSNK1E, CTBP1, CTCF, CTCFL, CTNND2, CUL4A, CUL4B, CXXC1, DAXX, DCLRE1A, DCLRE1B, DCLRE1C, DDB1, DDB2, DEK, DMAP1, DMBT1, DMC1, DNMT3A, DPF1, DPF2, DPF3, DUT, EGFR, EME1, EME2, EMSY, ENDOV, EP400, EPC2, ERBB2, ERCC1, ERCC2, ERCC3, ERCC4, ERCC5, ERCC6, ERCC6L, ERCC8, ESCO1, ESCO2, EXO1, EZH1, EZH2, FAAP100, FAAP20, FAAP24, FAN1, FANCA, FANCB, FANCC, FANCD2, FANCE, FANCF, FANCG, FANCI, FANCL, FANCM, FAT4, FBH1, FEN1, FIGNL1, FUBP1, GADD45A, GADD45B, GADD45G, GEN1, GRIN2A, GTF2H1, GTF2H2, GTF2H3, GTF2H4, GTF2H5, H2AX, H3-3A, H3-3B, HCFC1, HEATR1, HELLS, HELQ, HLTF, HMG20B, HMGB1, HMGB2, HSP90AA1, HTATIP2, HUS1, IDH1, IDH2, IFNB1, IGHMBP2, IKZF1, ING3, INO80, INO80B, INO80C, INO80D, INO80E, IP6K3, JADE1, KAT5, KAT6B, KIN, KMT2C, KMT2E, LGI1, LIG1, LIG3, LIG4, LRWD1, LZTR1, MAD2L2, MATR3, MBD4, MBD5, MBD6, MCPH1, MDC1, MDM2, MDM4, MLH1, MLH3, MMS19, MNAT1, MPG, MPLKIP, MRE11, MSH2, MSH3, MSH4, MSH5, MSH6, MTA1, MTA3, MUC16, MUS81, MUTYH, MYBBP1A, MYC, MYCN, MYH11, MYO1C, NABP2, NASP, NBN, NCOA2, NCOA6, NEIL1, NEIL2, NEIL3, NF1, NF2, NFKBIA, NFRKB, NHEJ1, NONO, NOTCH1, NSMCE1, NSMCE2, NTHL1, NUDT1, NUDT11, NUDT13, NUDT18, NUDT19, OGG1, PALB2, PARP1, PARP2, PARP3, PARP4, PCNA, PDGFRA, PDGFRB, PER1, PHC1, PHF10, PHF19, PIK3CA, PIK3R1, PIWIL4, PML, PMS1, PMS2, PNKP, POLA1, POLB, POLD1, POLD3, POLE, POLE2, POLG, POLG2, POLH, POLI, POLK, POLL, POLM, POLN, POLQ, POT1, PPM1D, PRKCG, PRKDC, PRKN, PRPF19, PSIP1, PSMC6, PSMG1, PTEN, PTTG1, PTTG1IP, RAD1, RAD17, RAD18, RAD21, RAD23A, RAD23B, RAD50, RAD51, RAD51AP1, RAD51B, RAD51C, RAD51D, RAD52, RAD54B, RAD54L, RAD54L2, RAD9A, RAD9B, RB1, RBBP8, RBM14, RBX1, RDM1, RECQL, RECQL4, RECQL5, REV1, REV3L, RFC3, RFC4, RFC5, RIF1, RNF168, RNF213, RNF4, RNF8, RPA1, RPA2, RPA3, RPA4, RRM2B, RSF1, RUVBL1, RUVBL2, SETD2, SETD6, SETMAR, SFPQ, SHPRH, SLK, SLX1A, SLX1B, SLX4, SMARCA1, SMARCA4, SMARCA5, SMARCAD1, SMARCAL1, SMARCB1, SMARCC1, SMARCC2, SMARCD1, SMARCD2, SMARCD3, SMARCE1, SMC1A, SMC3, SMC5, SMC6, SMG1, SMUG1, SPEN, SPO11, SPRTN, SPTA1, SRCAP, SSRP1, SUPT16H, SUZ12, TCF12, TDG, TDP1, TDP2, TENT4A, TERT, TET1, TET2, TET3, TFPT, TNP1, TOP2A, TOP2B, TOP3A, TOPBP1, TP53, TP53BP1, TP53RK, TP53TG5, TP73, TRANK1, TREX1, TREX2, TRRAP, TYMS, UBE2A, UBE2B, UBE2N, UBE2V1, UBE2V2, UHRF1, UNG, UPF1, USP1, UVRAG, VCP, VCPIP1, VPS72, VRK3, WDR33, WDR48, WRN, WRNIP1, XAB2, XPA, XPC, XRCC1, XRCC2, XRCC3, XRCC4, XRCC5, XRCC6, YEATS4, YY1, ZEB1, ZFHX3, ZHX1, ZNF254, ZNHIT1, ZRANB3
